Source: Rummagene, which extracts columns of genes from supplementary tables. Genes are given as human symbols even where the study used another organism, and not in the table's order.

Genes (2315): HPSE2, DHFR, SIDT1, PTGS2, HSD3B2, TIAL1, POU2AF1, HAP1, RARG, CLDN2, WNT4, NEFL, PLD1, HOPX, NPHS2, LOXL4, TCF7, HOMER3, SFRP2, TRPC1, PPARG, CD19, TG, CSF1R, ACSL1, GP9, CD151, CCNT1, FGF21, CNP, PHGDH, LEP, CIC, SLC31A1, HLA-DQA2, RIPK2, RET, CD68, REG4, MMP14, DCST2, VCP, ARG1, NOS1, TFF2, KLF6, LOXL2, HPSE, MMP12, HLF, H2AC8, CAPN6, TGFB2, HSF1, CEL, MICA, SESN3, KRT15, ITGA2B, TNFRSF12A, SHMT1, MC2R, ING1, ACTA2, UBE2D3, PTP4A1, RNF111, FLT1, PEA15, CALD1, ADH5, SLC6A3, RAG1, CLDN7, DCST1, ASPM, EGFR, CYP24A1, TGFBR2, SP3, HTT, GATA3, MICB, PRDM2, NEIL1, BCL2L1, TOP1MT, FGF4, MYL7, GCK, HDAC7, CYP7A1, ADIPOR1, PEBP1, ADIPOR2, APLNR, CDC42BPG, PEG10, RNASEL, ELMO3, WNT5A, JAK2, KRAS, CREB1, NR0B2, PDE7A, CXCR4, ANKRD1, PTMA, TDG, BTG2, HEMGN, CYP4F12, GDNF, ERBB3, PML, CHD8, NOLC1, PRAME, UTRN, MNAT1, PDHX, RETN, PDCD1, ACACB, CITED2, BPI, WASF3, COP1, LTC4S, CALR, IFITM3, DNTT, DAPK2, ANXA8, PRC1, TPO, DHRS2, POLD1, NUCB1, TOP1, IFNL3, HLA-E, CD34, MUC1, KLK2, HOXA9, CCN1, NBN, TMEM158, NKX2-1, GP6, EOMES, GALNT3, HLX, RNF7, FCGRT, PER2, TBP, ABCB11, U2AF2, CENPH, TFDP1, MAFF, JCHAIN, HOXA10, RASGRP1, ERBB4, BACH1, ATAD2, NCOA3, COX6A1, NOD2, ECE1, TMPRSS2, MAT2A, CCNE1, MAPK3, ELOVL6, PPL, TEC, SLC2A4, PRSS50, MDK, GCLC, CD74, IBSP, HCK, CTSS, S100A4, ERCC1, PDK1, MMP28, TERT, NPPA, HLA-DQB2, AMH, GJB1, NOTUM, ASF1B, TPH2, FLT3, ESR1, AURKB, SOX4, KRT4, ERN1, GABRE, IL15, IGFBP1, FOXL1, CRABP2, MSMB, SERPINF1, SELL, AXL, STS, STAR, PDE6A, HESX1, IL1R2, DACH1, ANTXR1, ITGA6, ATXN2, ANAPC4, IL2, PCSK2, PTGIR, GTF3C1, ATP1B1, SPINK4, FANCA, SLC10A1, DSG4, TNFAIP3, UGT2B17, PIAS3, BIRC2, CCL3, HSD3B1, SFTPD, FHL1, PRDX2, SSPN, CDH2, GRM2, RSPO2, S100A6, BAG3, SMO, COL4A4, NTRK1, CYP7B1, DST, DUSP6, S100A10, HSPD1, BLK, CNMD, ACHE, SLC25A27, C1QBP, MS4A1, ICAM1, KLF8, BAX, ULBP1, VMP1, CFB, DNMT1, MSX1, CTSG, SOX9, DDC, CSF2RA, SATB1, BHMT, ADRB3, DDR2, RUNX2, DDX21, TOMM34, HLA-DRB1, MGP, HTR1A, SKIL, CYP2J2, HGF, LIN28A, KRT16, HLA-DQB1, LATS2, SET, LIPE, STAT4, CIITA, ABCG8, OGN, HLA-DMA, ACKR3, CYP2E1, DNMT3B, SLC26A3, PDIA6, DOCK1, PDE6B, FABP4, CCL13, SCD5, SGK1, CDA, HINFP, HSD17B11, POU1F1, STK39, GYPB, KLK3, BID, DKK3, LDHA, SLC5A8, TRAF2, MMP20, ELAVL1, ERAP2, GDA, GABRB3, ETS2, DSC2, TLR2, DKK4, ATF2, IAPP, AGER, CXADR, ATP2A2, PLTP, PCK1, LRP1, HSPA8, IL2RA, ADM, FUT7, SYTL4, E2F4, MPL, NR1I2, CCL19, ID2, PLOD1, RAC1, PPIG, POLR2C, DPYSL2, GK, PKLR, NR5A1, GJA1, CARM1, CXCR2, NPAS2, MYH11, C1QB, FXN, SRPX, DLG4, CXCL10, IL6, CAV1, CCL4, KRT13, KRT19, G0S2, ITGA4, IL1R1, ELANE, POLB, MYOG, OAS1, SOCS2, TNFRSF1B, COL2A1, NCOR2, TLX1, SURF2, TRAF1, FOXD1, WNT7B, GAS2, ITGB3, ABCC3, NTF3, PLAU, BEST1, CXCL2, ELF4, DISC1, GCGR, PAX3, NFKBIA, HIPK2, ROR1, HOXD9, FABP6, SLC13A4, CDC34, F7, CD24, AHR, GSS, ETS1, MLH1, FDXR, ATF1, KCNJ11, IKBKE, XRCC1, FGB, CDH1, LAMC2, CLEC4C, CDK20, PELP1, TNFRSF10B, SH3BP2, RAB4B, ITGA2, HMMR, S1PR1, EPHA2, HSPA6, LHX6, ST3GAL5, CXCR3, TCF3, CASP7, CRHBP, GREB1, NAT1, MT1G, ADORA3, KPNA2, CDKN1B, RND3, HCN4, EIF2AK2, PLAA, BARD1, CARTPT, NMU, GUCA2B, ELF3, CSF1, ADH6, GPX1, CRMP1, CCR5, VHL, RRP1B, PTPRZ1, MSC, MT1F, TGM4, KLF3, PDK2, IGF2BP1, KLF5, ALOX12, AURKA, SOX3, MGAT5, RGN, CLGN, ALOX5AP, GALT, EGR3, AVP, DRD1, TNNI3, TPMT, NHLH1, CKM, CYP1A1, ADORA2A, PTPN6, GRK2, MT1E, GC, KRT14, TP63, BTRC, GUCY2C, BCL2A1, IER3, DEFA5, PDGFC, VEGFC, CHAT, HSD17B2, RELA, WBP1, DRAM1, CD80, ANGPT2, PHB1, H2AX, HMGCR, EREG, F2R, RFC3, FOLR1, REN, E2F1, LILRB2, EIF4E, IL11, NR1D1, LEFTY1, LRRN3, IL6ST, F10, BNIP3, CYP17A1, CYP27B1, AMACR, DNAJB4, SLC3A2, CRY2, CAV3, CRX, CABLES1, ARF6, OSM, PTPRC, ASAH1, MMP3, VSX2, STIP1, PPM1D, VAMP2, ATF7, OGG1, IRF2, TRH, S100A7, ADH1A, MAP2, KRT5, CD40, FLT4, PCYT1A, NAIP, KLF10, FCGR1A, SIX3, PTGER4, SPHK1, TAGLN, VDR, SIGMAR1, MTA3, NEUROD4, PIK3CD, FOXE1, SMAD1, ABCG2, FMO3, HSPH1, APLP1, ITGA9, ST3GAL3, SPRR1B, EBNA1BP2, IFNA13, FURIN, B4GALT5, CASP2, TP53INP1, ACACA, ZNF175, RPS3A, SNAP91, PER1, CCR3, SFTPC, ELF1, DCT, RPS6KA3, PKP3, UGT2B15, GNRH1, MGMT, NANOG, LSS, TBXAS1, MXD1, GNAS, ILK, SYK, BCL2L11, PTGES, WASF2, S100A9, MBD2, FXR2, DUSP10, TLR6, MX1, LTBP1, NEDD4L, MCL1, RSF1, MAD2L1, CLK3, CD33, DGKG, SCAI, E2F3, PGA5, PBXIP1, HPGDS, NPC1L1, CTNNBIP1, HMGCS1, SFTPA1, SCARB2, ADAM17, CYP1A2, SH2D1A, COL11A2, PRKN, PTTG1, GGPS1, MEOX2, FKBP5, PNRC1, DLL4, F3, CXCR5, MAD1L1, MYL2, ASPH, A2M, TNFRSF17, GJD2, MCTS1, HLA-DOA, GSTA1, ART1, CD14, SLC22A3, PRL, NUCLEOLIN, TNPO1, TICAM1, ACO1, LGALS3BP, ADGRB1, MC1R, RPLP0, CCR7, CCL7, IL6R, JAG1, RAD51B, TTK, PLG, S100B, WFS1, CDC20, EDEM2, IHH, IL1RN, SPI1, TRPS1, LGALS3, CCL20, TERF1, DHCR24, LY96, HMGXB4, NRAS, WNT11, FGFR1, HOXB8, PERP, ALPL, HRK, LMO2, SCN9A, SYN2, CD59, BBC3, XPA, ATP6V0A2, ST3GAL1, GCSAM, PDX1, NGF, ORMDL3, TSHB, PRTN3, EXT1, ZBTB4, TIMP1, PDGFRB, TNFSF14, SCNN1B, IL13, CSF2, CDC42, MTA1, CCNA2, CD83, PRG2, CD58, MKNK2, JAK1, LYZ, COL18A1, DEFA1, INSR, EPHA3, MBP, IL3, PPP1R3C, PTGDR2, ITGB8, NPPB, NR1H3, SCNN1A, SNAI2, TNFAIP6, YBX1, KLF1, HIF1A, NFKB2, BAMBI, GDAP1, MCM3, CA12, NR4A3, PROM1, CAD, CAMP, AGT, IL12B, MAPK1, CRISP3, DES, TFAP4, SIRT1, MATN1, PECAM1, KIT, AKR1C2, SDC4, ERBB2, HBA1, FGF10, BLM, HLA-DPA1, FGL2, PLA2G2A, RARRES1, HAS2, NPSR1, GPX4, CD46, TAF1A, SSTR1, TIMP3, CD86, CEBPB, COPS5, WT1, BECN1, SLC22A4, BGN, HDAC1, IRF7, FOXO3, RXFP2, NCOR1, FAF1, AGO1, DR1, ETV3, IGFBP4, CYFIP2, MACROD1, NOD1, ACTG2, HOXB4, ERVFRD-1, ASS1, APOA1, DMD, NAMPT, CAT, TOP2A, SOX1, PDGFA, C3, FCER2, F13A1, STARD3, SOX2, BRD7, HSP90AA1, MCM8, SLC34A2, GATA1, SRPX2, B4GALT1, YWHAQ, CXCL14, IL7, BAG1, SPARC, FAM162A, MTHFR, XAF1, FLNA, IFIT3, REPS2, COL10A1, CYP19A1, GRPR, TM4SF1, FOXF1, ABCA1, NEUROG2, BCAT1, IGF2R, WNT2, CBFB, TIMP2, CARD8, PRKCA, PLK1, CD82, HSPA1L, MIF, VLDLR, CCNB2, APCS, RPRM, LAMA3, EDA, MAOA, HDAC2, BCL2, CORO1C, EPO, GATA2, HAMP, SOCS1, PPBP, AKAP12, ZNF217, CYP1B1, IFNAR1, BLTP3A, RPA2, MCAM, ABCB1, CENPW, CCL2, SNAP25, CEBPE, NRIP1, AQP3, ACOX1, CSTA, GAPDH, LCT, FKBP4, SLC46A1, BAK1, IL1A, KIR2DL3, PCSK1, RBL2, NCF2, E2F2, CALB1, AFP, ADAM12, RASSF1, COX4I1, CASP1, HSP90AB1, MYH10, POU2F1, HLA-DPB1, JUND, SLC6A6, BCL11A, BAP1, DCN, VEGFB, FABP5, CDH6, SPN, TFAM, ADAMTS5, IL12RB2, EVPL, HSPA4, SESN1, GPA33, AGGF1, CDKN2C, CLEC4G, THBS2, CDCA7, PMAIP1, TAF4, DMRT1, ZNF202, CHEK1, ONECUT1, ABCG4, LXN, KRT12, FCGR3B, NGFR, ALDH1A1, KISS1, ICAM2, PPP1R13B, SURF1, AKR1B1, YY1, SLC39A8, CYP2A6, TAPBP, PLIN1, CABIN1, LMO7, PPP2R2D, FOXC2, BSG, PIP, TRIB2, CERS2, MDC1, GSK3A, PFKFB4, KAT5, TNF, PNOC, MLANA, CYP2F1, ZNF268, EDNRB, TAC1, CYP2C9, OLFM4, NFE2, SETD2, TGIF1, SNAI3, UTF1, TH, DCBLD2, THBS1, IRF1, RHOB, SERBP1, NFYA, BDKRB1, APC, RARA, MUC5B, HLA-DQA1, ALOX5, PCSK6, SOCS7, FOXP1, SMAD4, PTEN, XBP1, KDM5C, PENK, PGK1, IL23R, HCN2, LTF, CEBPA, FASLG, RPTOR, TSHR, ASPN, HLA-DRA, ODC1, BIRC3, SLC15A1, WAS, FGF9, KRT18, CISH, PLK3, CD28, PDHA1, PPOX, DMPK, CDKN2B, SIM2, NR2F1, KRT7, DCK, ASCL1, TBX18, BRCA1, TMEM71, IRS2, CHAC1, BRCA2, JUN, SAMD4A, PLAC1, ASNS, NR0B1, CD4, SNAPC1, FGL1, ID1, PRDX5, HDC, ALX4, MSH6, MAPK7, CDO1, NFKBIB, BMP4, TNFSF4, FBLN1, DDB2, PPP2CA, ITGB2, PHOX2A, FCGR2B, ATF4, ACAT1, SLCO1B3, HNRNPA2B1, DNAJC3, SLC9A3, FHL2, RUNX1, ABCC1, LMO4, IDO2, TCF4, KCNQ3, CDX2, CD163, ASCL2, CFI, CLCN5, FOXA1, IFNLR1, MAOB, ETV6, PGLYRP2, LDHC, ACLY, HOXA2, GH1, ABL2, CDC6, KRT17, ADAM10, APOA4, PRKAB1, SQSTM1, FAP, RGS4, GNRH2, IRF9, STK11, PIK3R3, CRYAB, ALB, BTG3, ALK, PDGFB, CD99, UBE4B, IL4, CYP3A4, CRABP1, SMARCB1, IFNB1, PIM1, BAALC, CR2, MAF, PRKCB, PARG, UGT2B7, ACOT7, TNFSF10, SLC22A6, MSLN, FMR1, IRAK2, PSMB10, HBD, UCP1, PARP1, ABCG5, DEFB4A, DCC, ITGA5, TLR9, EPOR, TAT, POU4F2, LMO1, CRP, CRIPTO, LRIG2, HLTF, SCTR, SLC2A1, DDIT3, CTCF, NETO2, SFN, XPC, MFN2, NLRP2, FOS, CYP8B1, PPP2R2B, MGST1, CRISP1, TBX5, PODXL, TNFRSF11B, IDO1, VGF, DBI, MMP11, PTPRO, IRAG1, RRM2B, ALDOA, LMTK2, CCL17, TCEAL1, ICAM3, HMGB1, OPTN, SFTPB, SOX14, SLC5A5, ESCO2, EGR1, KHSRP, THBD, MYOCD, DDX18, ESRRA, ARF1, SAT1, POR, KCNH2, NT5E, ROS1, SLC9A1, RAD9A, DRG2, UGCG, ITGAV, GP1BA, GCG, MTDH, SYP, SRD5A1, CHST4, BRS3, RUNX3, EP300, GUCY1B1, TAC3, EGLN1, CST5, RDX, GJC2, MAP3K1, NOL7, WEE1, TDO2, CSH2, CDAN1, CREB3, FOXP3, CSF3R, LAT, KLF9, TNFRSF21, KL, MCPH1, CRY1, BCL2L13, HNF1A, HBEGF, CCND1, HEY1, STARD7, HIC1, DDB1, WNT2B, NLRC4, TCN2, G6PC1, HNF4A, HSPB1, ACE, CFLAR, ELK1, SLC1A3, PIK3CA, PDE5A, TNFRSF13C, CCND3, WDR5, VCAM1, TSC2, SF1, PMP22, CA2, EGLN2, GML, TCERG1, POLK, TFF1, CCR4, PADI3, SPAG6, KCTD11, CRTC1, SART3, PTPN13, MYEF2, ILF3, SOD2, SERPINB9, ELN, FBXO32, MAVS, UBA7, HEPH, NUPR1, CTPS1, LPL, PTH, SUMO2, MAP1A, IL5RA, DBP, ASXL1, SERPINA3, CFH, CHRNE, TBX3, RACGAP1, PTGS1, GSTP1, DDX20, CRHR1, RBBP8, CHEK2, RCC1, ITGB1, TPT1, HBB, ZAP70, FUT3, PCNA, REEP5, LEF1, MGAT5B, SND1, TANK, PSMB9, IL10, ISYNA1, CLDN3, SPRR2A, SRR, IGF1R, MYBL1, RAB3A, PTTG1IP, LPAR2, SPRR3, CDKN1A, SCG3, ST3GAL4, CDK2, PRDX3, NR2E3, TP53, CHRNA5, TGFB1I1, FOXM1, TK1, CCR6, CYP2C19, IFNG, IL17A, TBX21, STIM1, RECK, HCFC1, ZFP42, KCNN4, HLA-DMB, DGCR8, TNFRSF11A, TGFBR3, HLA-C, DYRK1A, SGPL1, MYH9, HOXC8, ADORA1, TYMS, CD8B, APEX1, STMN2, TRPM1, CUX1, PTPN1, PAEP, MET, SLC2A3, CYP11B1, CLCNKA, MAPKAPK3, HOXA4, FABP7, ABCC6, RAG2, ALDH1A3, ATF3, ITGB7, SLC22A8, NKX2-5, CTSL, DLC1, G6PD, CLOCK, ALKBH2, CD8A, SRY, MECOM, CYP2C8, CREBBP, PRM1, GH2, LCN2, SAA1, MEF2A, LHB, IL32, ACP5, CHUK, UBC, PTHLH, NKX6-1, MMP13, KISS1R, CTSD, RXRA, HSD17B1, OPRM1, SDHB, CTLA4, ASH1L, SALL2, KDR, PLAT, CASP8, IVL, BDKRB2, DOK1, GRHL2, MMP17, HSPA1B, TNFRSF9, MMP9, FDFT1, S100P, ACVRL1, PPARGC1A, APAF1, CA9, SIGIRR, PGF, AKT2, BTK, GSK3B, UGT2B4, CSNK2A1, TOPBP1, MME, ACTC1, PDYN, EPHB2, SREBF1, HLA-F, KCNMA1, STMN1, AGR2, TINF2, CGA, GRIN2B, NOX1, LGALS9, SMPD1, L1TD1, FLG, CDH11, TMPO, SERPINE1, BACE1, FASN, PFKFB3, UBB, DDIT4, GATA6, ISL1, NRCAM, GADD45A, CDH17, ADIPOQ, FLI1, HTRA2, ANGPT1, GKN2, HRAS, CX3CL1, HOXB13, HBP1, PTPA, RRM2, PRF1, CCK, POU2F2, MAFA, TLR7, MCM5, COL7A1, CTSB, RIGI, ABCC4, COL4A3, SLC2A2, P2RY10, SULT1E1, NFATC1, CYP3A5, SLC7A5, SRD5A3, TOMM70, GSC2, CYBB, RORA, ATP2C1, UHRF1, GYPA, CHRNA3, KLF4, LTA, HMGA2, LPIN1, EMX2, UPP1, ZNF205, ARG2, IL2RG, TERF2, H2BC21, B2M, PSMC5, PGR, CCL11, CHRNA1, BATF3, CD2AP, FOXC1, FCER1A, THRSP, PAX2, CD40LG, GP1BB, AKR1C3, RAP1A, AKT1, RBP3, SRSF1, NDC80, NFKB1, EPB41L4B, SP7, IL17C, LTBR, CXCL9, TXNRD2, COL11A1, HBA2, POSTN, FBP1, ATG7, COL1A1, CIAO1, ALAS2, FUT4, LAMTOR5, MMRN1, KCNQ2, TYK2, SNCB, FAS, LITAF, PRMT1, MYCBP, CCNA1, ATF5, MMP2, ETV4, GCM1, MYB, IKBKB, RELN, PCK2, FBN1, PAX5, HSD17B6, SCT, CNR1, SIRT6, IRF4, ALDOB, NTS, PRG3, SPRY1, DICER1, NAB2, SP1, HP, HBZ, PIN1, FUS, PROC, ZFHX3, ETF1, MMP10, VIM, NQO2, CKS2, FGFR4, ACADL, ERAP1, ERP44, MCM10, BCAR1, IFNGR1, CCNG2, RRAS2, UBE2C, IL23A, PAK1, SREBF2, LBP, GABPA, CPT1A, SP4, GTF2B, SLC9A2, SOX7, FSTL3, BAD, COL4A1, GADD45G, MYH6, TRAF6, RS1, ZNF148, MLYCD, LCK, UXT, DACT2, CSNK2B, ZHX2, GDF15, XPO1, CCND2, EPCAM, FGFBP1, UGDH, PDK4, EZR, TLR10, CSH1, GHR, RASGRP3, CXCL5, SPRY2, HDAC9, NPAT, SKP2, SLC5A1, SDC1, LGALS4, PAPSS2, IGFBP3, NEUROG3, TNFSF11, TFPI2, ERCC4, CD44, WNT3A, GNLY, ABCA3, MPO, CYP2D6, PPARD, HR, OXT, LTB, ADRA1A, OTC, ESR2, NR5A2, ACMSD, CASP3, CGB5, TCF12, HAX1, TXN2, DAB2, ADRA2B, PSG5, JUP, LRP5, FN1, KIN, BMP7, ECM1, ID4, CXCL1, PC, IMPDH2, CTSK, TGFA, DHX9, SPRR1A, TSG101, HSPA1A, SMAD6, MAPK14, MYC, GLI2, WIF1, MPZ, NFATC2, POLA1, CDKN3, SCARF1, SHC1, TLR3, HOXB1, CDH3, FGF8, PANK2, APOA2, CYP11B2, SMUG1, FSHB, SLC39A3, HAND2, LRBA, PBX1, CD36, MDM4, MMP1, MAT2B, F12, HBG1, NDUFV1, CACNA1H, SNAI1, PSIP1, IFNA2, STAT5A, PTAFR, CREM, EGR2, GMPS, CEACAM1, LIN28B, AXIN1, MIP, MCM4, MTF1, NDUFV2, IFNA1, DBH, DNMT3A, NOS3, PTGER2, HLA-B, POU3F2, GPNMB, APOM, TBXT, SCARB1, HLA-DRB5, LOX, ESRRG, APOD, TYR, SETDB1, EBI3, KLF12, ITGAX, NDRG2, DEK, DIRAS3, TAL1, TP53I3, STAT5B, DRD2, NES, FAAH, SLC19A1, ZEB1, IRF8, FADD, SLC6A4, GAST, E2F7, APOBR, TUBB3, RUNX1T1, DLL1, IL22, ATP5F1A, FABP1, SLC16A1, MEF2D, MELTF, PTN, SERPINC1, TNFSF13B, RECQL4, CRLF1, MAP4, GBP1, PLIN2, MAP2K4, PIGR, APOA5, FDPS, DNM3, PRSS8, PTBP1, DNASE2B, UBE2S, ACE2, SP100, PIP5K1C, NEUROD1, TYRP1, ALAS1, NRP1, NTRK3, FOXO1, INSL3, MSL1, NDRG1, RNASE2, CYC1, TFF3, CD38, TDRD1, GM2A, UCP2, HLA-G, POLD2, FES, MFSD2A, IL12A, RAD51, BMAL1, CPT1B, KDM2A, DLX5, ACR, GATA5, TP73, NRF1, CSRP1, GSTM1, NQO1, HDAC8, ITGB4, USP26, POU4F1, ENO1, NF1, APOE, SCD, PDCD2, AKR1C4, SLC7A1, SLPI, NR1I3, GIPR, ETV2, MDM2, PLAGL1, AXIN2, TAP1, PON2, CR1, GTF2I, SHH, OXTR, NOS2, GFI1B, SYN1, DEFA6, CXCL12, CDK1, HECA, MNDA, PURA, CTNNB1, SEMA6A, ADA, CD79A, SFRP1, PDGFRA, DBF4, SIAH1, CCNB1, SNCA, C4BPB, ZNF652, TLR4, KLF11, GLRA1, CFTR, EIF3M, LGR5, CDK5R1, ITGAM, FGF19, TNIP3, CDK4, REST, PLB1, RB1, PTGFR, GSC, PCLAF, RLN2, MADCAM1, MAP1LC3B, CIDEA, CXCR1, GZMB, IGFBP5, ACTA1, ATG5, TPH1, TRIB3, CLU, CCL22, STAT1, SOD1, EPAS1, SLC22A9, BLMH, NELFCD, SLIT2, FOXP2, SYMPK, ETV1, SSTR2, PCSK9, PDIA2, DKK1, ECT2, BHLHE40, CCNC, SHBG, DAPK1, GPR39, LILRB4, MUC2, BCL6, TAF1B, IL33R, SLC8A3, TNFRSF10A, FST, VEGFD, IRF3, LAMB1, AR, GTF3C2, NRXN1, IL2RB, MITF, TFAP2A, MKI67, SERPINB2, BRD3, MPG, CASP9, CCL21, IFI16, ACAN, SMAD3, DNASE1, FABP2, KIF2C, IPO7, PROX1, ITGB3BP, LNPEP, RAD21, WRN, EXO1, EFNB3, SLC25A20, RHOC, SERPINB5, PRDM1, TGFB3, NDUFA13, HSPB8, BIRC5, CDH5, OLR1, APOC3, CYSLTR1, DCDC2, NCAM1, NEUROG1, FUT2, MTTP, CYP2B6, LDLR, SEPTIN7, PRKCE, VCAN, PVR, JAK3, CAPNS1, FGF7, F9, MEF2C, TEK, CDK7, WFDC2, TXNRD1, ERO1A, BDNF, METAP2, P2RX4, ATP2A3, RLN1, FZD1, LGALS1, SERPINB1, ING4, PRKCQ, NR3C1, F8, IL21, TSC1, CDKN1C, CEBPD, TOP3A, PLXNA1, DNASE2, HK2, AREG, DACT1, FGG, NPHS1, KLK1, MEP1A, ADAM23, CCL5, CHRNB4, BRD2, FOSB, PSG7, SPP1, HSPA5, TAF7, HNRNPA1, TBXA2R, IGF1, STAT2, RASGEF1B, TALDO1, CNTNAP2, MAP1LC3A, GATA4, SOX18, PMEL, ST6GAL1, GFAP, KRT20, FOSL1, ARNT, SLC20A1, LILRB1, CDK6, GINS3, CBS, NPY, PSG1, FSHR, SIX4, RTN3, NKX3-1, OCA2, DACT3, EAF2, E2F6, LMO3, BST2, HPGD, CHKA, BAG2, SLC22A10, CETP, RELB, SPAST, MUC6, EGF, MSH2, MTF2, TSLP, CHGA, LHCGR, ATXN7, TXN, MEIS1, IFNL2, ZNF300, ZFP36, PRAM1, PER3, HOXA7, CD22, TOE1, NR1H4, ITGAD, NOTCH1, CDC25C, CAPN10, HYAL1, ULK1, SELP, HDAC5, VEGFA, HBE1, NCF1, CD69, FHIT, VIP, ANGPTL4, MAPK8, PPARA, HLA-A, CCL26, DAP3, RORC, UBE2I, PNRC2, MCM2, GLCE, LIN54, GFER, FGF2, TBX4, IL24, HDAC4, ALOX15, BCL3, L1CAM, CCR2, SLC1A4, PSEN2, FGFR3, SOCS3, CD3G, HMGA1, HEY2, AMHR2, SALL4, NOX4, COX7C, IRF5, TLCD3A, KLF2, EGLN3, JUNB, ERCC2, USP7, AGTR1, ADAMTS1, CD2, TRIM22, NME3, SOX10, STAT6, KMT2A, PLAUR, FGF1, TLX2, EAPP, CHD4, SLC4A2, EZH2, NMNAT2, RPL3, AICDA, IL1B, TNC, PTK6, FGA, PHLDA1, MSR1, DLK1, WWOX, HIP1, CRH, EFNA1, GUSB, LIPC, TJP1, STAT3, SOST, MYCN, ABCB4, MYBL2, ENPP2, DUSP1, P4HA1, EIF2AK1, MUC17, CD247, SEMG1, PAX6, LYL1, SELE, MEFV, GLP1R, INSM1, CHI3L1, OCLN, DUSP4, ABCC2, SLC22A2, RHOA, SRF, PON1, FOLH1, TWIST2, ARHGEF1, TGFBR1, MCM6, ADRB2, FMO4, GDF3, CYP27A1, SLC29A1, ERG, HOXB7, SMARCD3, PF4, APP, CHGB, ME1, VWF, CDKN2A, IL18, CEACAM5, FOXA2, TGFB1, CES1, PRNP, TXNIP, YES1, GRIN1, KIR3DL1, SRC, RRM1, ISG20, THY1, NOSTRIN, NSFL1C, SIRT2, CCN2, SULT2A1, POLE2, GJA5, TCF7L2, HMOX1, APOB, HPR, PFDN4, ACRV1, MYL9, IL5, ACAT2, CDC25A, CARD11, MAP3K5, BACE2, TWIST1, HES6, ID3, RBL1, CYP11A1, TFRC, SMARCA1, MUC4, CD1D, BMP2, GBA1, PSMD11, MMP7, IL27, GLS, BHLHE22, HLA-DOB, NR4A1, TRPV6, MYCL, MIA, NOTCH3, ERP29, CDC25B, TP53BP2, COL1A2, ABCB8, PSEN1, ATM, EPHA1, SLC10A2, NR2F6, POU5F1, BIRC7, GAD1, ABCG1, RARB, KRT10, MAP3K14, ALPI, SLC19A3, HES1, SUMO1, ATP6V0E1, HYOU1, CD6, PTGDS, RHO, ANPEP, MCM7, CCR1, ALOX15B, PRODH, TF, POMGNT1, FTH1, SLC39A1, CBX5, IGF2BP2, LHX3, IFNL1, BEX2, LAPTM4B, CDT1, XIAP, GOT1, BABAM2, CASR, HSD11B2, MCAT, ENG, TAP2, EPB41L3, COMP, TAF12, SIVA1, KLK4, EDN1, SMAD7
Column: mmc4.xlsx-Variants_sheet-Unnamed_61; mmc4.xlsx-Mirror-Unnamed_72

Genes (90): POU4F2, DNMT3A, CLOCK, NCOA4, MAFF, NFE2, THRA, NFATC2, HLX, RBL1, FOXC1, CBFB, NOTCH3, ATM, EBF1, RREB1, POU5F1, ZFHX3, NR5A1, NFYA, GATA2, NFATC1, NR1I2, EHMT2, MRTFA, IRF3, KHSRP, TP53, E2F8, REST, COP1, E2F4, POU2F3, GLI3, SLC2A4RG, AR, SETBP1, HOXA7, CIITA, CTCFL, SALL3, EN1, HCFC1, CBX8, HR, PML, THRB, BDP1, HOPX, HDAC2, SALL4, TGIF1, KDM4C, ETS1, HOXB1, DNMT1, CHD4, TFAP2B, VEZF1, ATRX, FOXP2, BPTF, CTCF, NFRKB, TTF2, BTAF1, POLR1A, MYBBP1A, SMARCA4, FUS, NFKB1, CRTC1, PAX8, IRF4, TRRAP, FOXQ1, E2F5, GLI2, NR1H2, HIF3A, NCOA1, PKNOX1, IRF5, POU4F1, PER1, NFKBIZ, ONECUT2, ZNF224, RFX1, GTF2F1
Column: mmc5.xlsx-UPS_somatic_mutations_filtered-TTRUST_TF

Genes (114): DOCK10, CTSL, B2M, UNC13D, RBM24, FBP1, EPB41L3, NFKB2, PTPN6, STAT1, ARHGDIB, OTULINL, LGALS9, SPR, SAMHD1, SERPINB1, PSME1, SP100, IDH1, TBXAS1, SYNGR2, CASP1, PSMB10, SLCO2B1, FERMT3, NCF2, HLA-DRA, GCA, RENBP, MYO1G, GBP5, LAIR1, LYN, SNAP91, NCF4, ITGB2, ALOX5AP, MX2, IFI44L, DHCR7, DOK2, ITGAL, GIMAP4, SMAP2, TST, PLTP, S100A4, ISYNA1, COTL1, TSPO, CD14, GPX7, STXBP2, PTPRC, EFHD2, FCGRT, F13A1, CTSZ, TCIRG1, SCARF2, PIK3AP1, ICAM3, ABLIM3, CD163, LCP2, ANTXR1, CYBB, AKR1B1, RNASE3, CD209, SH3BGRL3, CST3, GSTK1, MNDA, LAP3, APOL1, TRIM58, ARHGAP4, TMEM201, TAOK3, MARCKSL1, SLFN5, IL18, SLC20A2, SYK, HCK, APBB1IP, HLA-F, SOD2, GLRX, FCER1G, PTK7, HCLS1, MYO1F, AMPD3, AFP, WAS, FCGR3A, RCSD1, CORO1A, ALOX5, ARHGAP9, LYZ, APOL3, NXN, UGT2B17, AIF1, OSTF1, PYCARD, CYBA, CTSS, FCGR1A, ARPC1B, LCP1
Column: mmc8.xlsx-AGDEX_BvARNAseq_BvAProteomics-RnaSEQ

Paper: PMC7708794 (part 3 of 3)
